Paper: PMC13729346
Gene lists read by software from the paper's tables and supplementary files (Rummagene). Names were converted to human gene symbols, whatever the organism studied; row order is not kept.

Column: 10020_2026_1576_MOESM3_ESM.xlsx-Proteins-Gene_Symbol
Genes (718): TSPAN4 RAB6A VIM CEMIP2 RABL6 PACSIN3 HLA-B ACAT2 ICAM1 TUBA4A TNFRSF18 YKT6 ANTXR2 ARF5 EPB41 LIMS1 PDCD6 WDR1 A2M CCR4 VPS37B KPNB1 SLC35F6 CLSTN1 CTSZ CCT3 HP HLA-C RPS3 IGSF3 RAB11FIP1 RPS11 NCKAP1L RBCK1 ACTG1 MINK1 SHARPIN GRB2 CD38 SNRPA WBP2 MVB12A HLA-A PPIA SH2D1A SLC44A1 HSPA5 CAPZB BTF3L4 LAG3 ACLY GNB4 BROX CD83 TPT1 HNRNPA2B1 YWHAE PPA1 SSRP1 SLAMF6 SERPINF2 BST2 CP STK24 RAB11A APOA2 ALB NOLC1 FAS ARPC5 UBB EMP3 PRF1 CARMIL2 SCRIB DNAJC5 TIGIT TRA2A TNFSF14 LAT MDK BSG CHMP2B SRSF5 SRI MCAM CD58 CD82 CORO7 CD3G DSG1 CPNE1 ENG SLC7A1 RAB7A EHD1 LCK PFN1 CYRIB H1-3 TPI1 IL1RAP PGK1 EEF1A1 RTF1 RAB5A LGALS1 DNAJA1 JAK1 SLC1A5 RPLP1 HMGB2 SELPLG CORO1A HRNR HPCAL1 RCC2 S100A7 FLG2 SLC2A1 EFNB1 CD59 CDCP1 SRSF6 PITPNB P2RX4 PLIN3 SLC43A3 UBA1 SLC16A3 CD99 PLSCR3 HLA-DRB1 GNB1 SIRPG EFR3A LGALS3BP STXBP3 GRAP2 LRRFIP1 ORM2 ST13 NAPA LCP1 HGS IGK RPS25 AMBP PSAT1 SERPINE2 H1-0 BTLA HSP90AA1 MFGE8 RAB5B CD28 CD55 APOH TRA SFT2D2 CD48 CTLA4 SH3BGRL3 PSAP MARCKS RALB GSTO1 CBX5 CSTA KRT14 S100A8 ATP1B3 ADGRE5 PSMD9 GGT1 GNG8 ABHD17A BRK1 TWF2 COTL1 KRT6A RAB11B SUPT16H RAP1B DNAJB2 PLP2 GNAQ RDX LDLR STOM SYNGR2 PSMA3 YWHAH LRRC7 UBASH3B VCP PPIB CPNE3 SLC43A1 CD44 APOC1 PCBP1 RPL30 ACTR3 ITM2B TNIP3 THRAP3 RNF31 RPL7A CD74 RAC1 ICAM3 HLA-E SDC4 YWHAQ ENPP7 BASP1 RAB35 ITM2A JUP SRSF2 TSPAN14 RAP2B FYN LASP1 RBM39 RPL18 SRSF4 PPP1R16B CSNK1G3 GNAI2 CHMP1A CD8A RFTN1 TPM3 PAICS HLA-DRA SLC2A3 LMBRD1 ARF4 TMC6 AZGP1 PIP LNPEP H2BC12 SEMA4D GPI RPL27A KRT9 RPL13 PECAM1 MYORG TTYH3 RPL27 SELL SPOCK2 TRAF1 CHMP4B PLSCR1 EIF5B RNPS1 PPP1CC WASF2 TSPAN5 CHMP2A RPL7 PKM FERMT3 GOLGA7 CYFIP1 CCDC50 RAB43 UBE2N MECP2 SLC31A1 SLC7A5 ACTN4 CD8B2 PTMA LDHA MAP4K4 NRAS RAB21 NAPG SLC29A1 KPRP ATP2B1 CD3E EDIL3 TBC1D10A SEMG1 ITGAM RP2 TAOK3 APRT SLC39A10 LAPTM5 FTH1 RPL15 GZMB CD5 TNIP2 C16orf54 ARPC1B GPR171 ITGA4 PTGFRN ZDHHC5 PRDX6 LYAR PACSIN2 PNP SLC38A2 MSN HSP90AB1 S100A6 RALA PARK7 EEF2 JAML ACTN1 FRK ARF3 EVI2A VAMP8 CXCR4 TMSB10 RPL6 PTPRCAP TNFRSF4 UBASH3A EIF4A1 DBI ACTC1 U2SURP CHMP5 PRDX1 NPTN BAIAP2 IGSF8 TCOF1 PNN RANBP1 RPS7 CHD4 PRSS1 MYL6 CAB39 PARP1 TGFB1 IST1 SLC1A4 RAP1A CD226 FMNL1 CD247 SLC16A10 MYH9 ARGLU1 CLDND1 DPY30 ICOS TSG101 TNIP1 DHX9 DBNL APOD LAMP1 GNG5B EZR NUCB1 CD7 TMC8 ATP1A1 GC SNAP23 MITD1 CHMP4A SLC44A2 EPB41L2 HNRNPC VPS25 KIF23 TTR GNA15 SLC5A3 PRDX4 SERINC3 SRSF10 MPZL1 STK10 RAB27A TXN PTPRC ITGAL SERPINA1 DLG1 LRRC32 TXNIP FNBP1 TLN1 APOC2 ISG15 TFRC SRSF3 SLC6A6 NDFIP2 HDGFL3 ARRDC1 RHOF ANXA5 DUT GMFG CCT5 EHD4 TRB RAN PRSS3 SRSF7 CD46 STK26 EVL DOCK10 HMGA1 CLIC1 PDCD6IP PTPRJ MARCKSL1 CIB1 NOP58 LUC7L3 PCDH7 SLC38A5 TMA7B SPPL2A UCHL3 KIAA0040 LRG1 DSC1 CD4 SUB1 VPS37C SBSN IL2 NHERF1 ITGA3 KRT17 AEBP1 TSPAN3 SEPTIN7 CLTC NEDD4 RAB1A GLIPR2 TRAF2 RHOA SLC39A14 SLC39A8 RYR1 LSP1 RPL8 PLEKHB2 HINT1 RPL4 NME1 GNAI3 RASAL3 ARPC4 CD200 FLG TOM1 RAB8B GDI2 CAPZA1 LUC7L2 C18orf63 HLA-DRB5 APOC3 RAP2C ITGB2 PAG1 SRSF1 GANAB ABI3 MIF SCARB1 CD40LG CLU CD151 TYK2 TCP1 VAMP7 GNA13 ECE1 CASP14 POTEJ TKT ITGB1 BTF3 F11R HSP90B1 PPP1CB MYO1G P4HB PCNA NACA TNIK SLC16A1 PGLYRP2 HPX RAB14 ALDOA PRPF38B TUBA1B UNC13D TNFAIP8 NPM1 GGCT ITGB7 SERPING1 LYPLA2 B2M RRAS2 HSPA8 S100A9 HEG1 ZRANB2 LAMP2 SPN C3 CHMP1B CDC37 CLIC4 EEF1D RAB8A SLC16A7 S100A11 ARF6 ITM2C ANXA11 DCD MPP1 CCT2 SLC20A1 MOB1B NEDD4L PDCD10 GARS1 HBB BIRC2 APOA1 XPR1 SLAMF1 STAM KRT16 PALS2 NCSTN PPP2R1A UEVLD YWHAG S100A10 GAPDH GNB2 CD70 KRT73 HSPA1B FASN EIF4H DSP SUSD3 PRP4K KRT6B PPP1CA ZAP70 PRDX2 STXBP2 CD63 ARPC3 IL2RG CALM1 CD53 FLOT2 KRT77 TNFRSF8 SVIP PGAM1 TRA2B CTSD RHOG KRT1 ENO1 EVA1B SRGAP2 AFM CFL1 ACSL4 A1BG SDCBP MVB12B ABI1 RPS8 CAP1 CD2 FABP5 CDC42 GNAS DEF6 KRT5 DNAJA2 LDHB CD109 RPLP2 SLC39A6 CD81 NT5E ANXA7 MDH1 IFITM3 SLC38A1 SH3KBP1 TBC1D10B VTA1 TOLLIP RPS4Y1 AHSG STIP1 YWHAZ RALY VASP CD3D CD47 TF HMGN1 SNX9 EHD3 DKC1 EIF5A LIN7C ACTR2 HCLS1 YWHAB TAGLN2 IL2RA RAB10 TTYH2 IL2RB CD9 GBP1 SUMO2 RPL22 RAP2A DEK STX4 UBE2D3 CD37 FAM234A HDGFL2 GNG2 ADAM10 DDX21 RAB5C NUCKS1 H1-5 IQGAP1 CEP55 STMN2 TUBB CCT7 ANXA2 CYFIP2 SERINC1 LY75 LOC102723407 TNFAIP3 EVI2B ARHGDIB S100A4 ORM1 CNP MBP ARHGDIA RAC2 RIPOR2 NME2 ANXA6 PTPRA LAYN DHX29 SERPINA3 TNFRSF1B TSPAN33 FTL NOP56 SLC3A2 S1PR4 IGL IL18R1 SIT1 SLC19A1 NOTCH1 IL32 VPS28 TBCA ESD TRAT1 ARPC2 SYPL1 DIP2B NDFIP1 PEF1 CD6 FLOT1 PLD3 CALML5 RNF149 EMB LSR HLA-DQA1

Column: 10020_2026_1576_MOESM3_ESM.xlsx-Proteins-Ensembl_Gene_ID
Genes (681): TTYH3 TMC8 SLC2A1 RPL7 AEBP1 SLC7A1 CD46 SLC1A5 CCR4 NDFIP1 RAB1A SSRP1 HSP90AA1 PACSIN3 CD59 CORO1A CD4 EVI2A PLEKHB2 DNAJB2 S1PR4 ARRDC1 RAB43 NACA CD38 SERPINA1 TPT1 TSPAN5 PPP1CB CD81 BRK1 PDCD10 MARCKS UBE2N SERPINE2 TF ACTN1 SELPLG ANTXR2 JUP MSN BAIAP2 ITGAM LASP1 ICAM1 IL2RA GBP1 SRSF3 PTPRA MDH1 NEDD4 CIB1 PTMA SLC3A2 PGLYRP2 APOH CD28 TPI1 STX4 KRT73 TXNIP AZGP1 CD40LG CD83 RNF149 RBCK1 EZR APOD VAMP7 PLSCR1 HMGA1 ACAT2 FYN PARP1 BSG TRA2A RPLP1 GNG8 MBP HBB HDGFL3 NME2 SLC16A10 CALM1 PNP RAB5C EFNB1 RAB11B ABHD17A ITM2B LCK NPTN NPM1 ITGA4 KRT9 TSPAN4 EEF1A1 EMB CTLA4 HRNR PITPNB HMGN1 RPS11 ENG GRB2 HSP90AB1 TNFAIP8 CD2 ANXA7 CAP1 STK24 CCDC50 CP EMP3 TAGLN2 CD109 TUBA4A HNRNPC CDCP1 LMBRD1 SRSF6 ACTR3 GARS1 SPOCK2 CLU GDI2 SDCBP SLC38A2 COTL1 APOC3 SLC31A1 CAB39 DDX21 HGS GPR171 RFTN1 ANXA6 SRSF10 SLC1A4 EIF4H CSNK1G3 PLIN3 ZDHHC5 SLC29A1 HCLS1 ATP1A1 YKT6 DOCK10 NAPA SEPTIN7 PTGFRN CCT5 MINK1 DHX29 RAB5A LDHB CYFIP2 ZRANB2 CXCR4 RHOF LAT A2M RAB8B CD70 VTA1 IL1RAP LRRC32 TCP1 SUMO2 CD8A GGT1 C3 RALB CHMP1A RPS3 PRP4K BTF3L4 PECAM1 KRT14 KRT17 PSAP DHX9 TNIP1 IGSF3 SLC20A1 APOA2 DUT GNA15 CD37 HLA-DRB1 MVB12A TTR VIM APOA1 ANXA5 EHD3 LAYN LAPTM5 ORM2 PDCD6 SLAMF1 ICAM3 RAB6A RYR1 SRSF4 EVI2B RAB7A PSMD9 PRSS3 EVL FRK RAP2C DEF6 CD82 SLC43A3 BASP1 ECE1 DKC1 ARHGDIB RPL13 VPS25 TXN RAB8A ARPC4 KRT6B DBNL YWHAZ NME1 HSPA8 PDCD6IP RAB27A UCHL3 UBASH3A SCARB1 ANXA2 MYO1G GPI SRSF2 ACSL4 C12orf75 FTL CARMIL2 RDX FASN EFR3A APOC2 WBP2 LGALS1 SRSF5 S100A8 S100A4 NOTCH1 S100A7 CEP55 SBSN CHMP1B SNX9 P2RX4 FABP5 RTF1 NUCB1 LAMP2 PFN1 TCOF1 CD53 ICOS RPLP2 SLC2A3 CD9 IL18R1 S100A11 SYNGR2 RASAL3 ORM1 MFGE8 CCT3 EVA1B PRDX6 TRAT1 TFRC TSPAN33 PPP1CC GNAI3 ENPP7 SEMA4D JAK1 H1-0 IGSF8 TIGIT XPR1 NCKAP1L HSPA5 FAS FLG2 HMGB2 RAP1B KRT77 ARF3 ARGLU1 RBM39 ARPC2 DNAJA2 SLC38A5 CHMP2B STK26 SRGAP2 EPB41L2 PCNA PLD3 TAOK3 DNAJC5 CLIC4 CD226 SLC39A8 LYAR ATP1B3 PKM HNRNPA2B1 TBC1D10A S100A6 SERINC1 CD47 SRSF7 CFL1 ESD CHD4 HEG1 SNRPA GGCT GSTO1 CD99 CD5 CLDND1 VAMP8 PPIB STOM RANBP1 CDC42 MYORG TYK2 RAN RAC1 H1-5 TNIK RPL15 S100A10 U2SURP UBA1 TPM3 PGAM1 SDC4 ATP2B1 ITGA3 MPZL1 ST13 UNC13D PALS2 GRAP2 MDK FMNL1 SUSD3 MYL6 FLG ADGRE5 IL32 S100A9 TNFSF14 H1-3 ACTG1 ABI3 FLOT2 RNPS1 TNFRSF1B BIRC2 SLC39A10 PAICS KPRP RAB11FIP1 IQGAP1 SLC35F6 DNAJA1 RAB10 TUBA1B MCAM GNA13 TLN1 CSTA SYPL1 UEVLD C16orf54 CD8B2 AFM EIF5B ENO1 PPP1R16B YWHAG GLIPR2 SLC39A14 SIRPG RHOG YWHAH EHD1 SIT1 GMFG ACTR2 TNFRSF8 IL2 FNBP1 NOP56 VASP GOLGA7 CNP CD3G LNPEP NAPG HLA-B SUB1 GNB2 BTLA TMSB10 ARF6 CTSD ZAP70 RALY PCDH7 MECP2 EEF2 SVIP HINT1 TNFRSF18 JAML SELL PPP2R1A STXBP3 CAPZB SLC19A1 NHERF1 RAB21 PRDX4 POTEJ LDLR GNG2 ARF5 GNB1 RPL8 PRPF38B SPPL2A WASF2 WDR1 APRT DIP2B SLC5A3 VCP GNAQ RPS4Y1 HDGFL2 SLC44A2 EDIL3 NRAS SHARPIN PRF1 FERMT3 NT5E DBI HSP90B1 CD74 CD55 CD200 PTPRCAP THRAP3 BROX ARPC1B RPL27A NUCKS1 CD3D A1BG TRA2B TSPAN3 CD58 PSMA3 PARK7 PLP2 FAM234A DLG1 KIF23 SERPING1 ADAM10 CD151 HLA-DRB5 PPA1 CD3E RPS8 DSG1 CCT2 CD6 PTPRJ SH3KBP1 GANAB GAPDH TNIP3 MOB1B RPL6 ITM2A SPN MARCKSL1 VPS37C RPL22 PCBP1 DCD TBCA P4HB IST1 SRI STXBP2 SLC43A1 TOM1 LUC7L3 RAB11A CEMIP2 IL2RG TSG101 PEF1 YWHAB LGALS3BP ITGB7 AHSG TTYH2 RRAS2 CD63 RPL30 RHOA BST2 CPNE3 MVB12B SUPT16H RAP2A CYRIB TMC6 RAB14 EIF4A1 RPS7 SNAP23 DSC1 KRT5 PGK1 SLAMF6 APOC1 MITD1 SH2D1A STIP1 CD247 HP FTH1 LIN7C YWHAQ SRSF1 CHMP2A TBC1D10B ITGAL SLC7A5 SLC16A7 ITGB2 CHMP4B SLC38A1 CLSTN1 SERINC3 PRDX2 MAP4K4 TWF2 ALB SH3BGRL3 SLC6A6 EHD4 TNFRSF4 ACLY RAB35 LYPLA2 LAMP1 ABI1 DPY30 RAC2 CBX5 LIMS1 RPL18 RABL6 HPX TKT RAP2B DEK CD44 CCT7 SEMG1 ARF4 KRT16 SERPINA3 PRDX1 RPL4 LRRFIP1 LRG1 STMN2 PACSIN2 CALML5 F11R GNG5B ANXA11 ARPC3 ACTC1 LUC7L2 GNB4 CHMP5 CPNE1 IFITM3 RAP1A IL2RB RALA KIAA0040 ITGB1 CTSZ PNN LSR RIPOR2 SLC39A6 TRAF2 C18orf63 BTF3 RPL27 PAG1 KRT1 ARHGDIA NDFIP2 EPB41 CLTC ALDOA GNAI2 GZMB AMBP CD48 TSPAN14 GNAS STK10 PPIA CDC37 LY75 VPS37B KPNB1 HLA-C NEDD4L MYH9 PSAT1 ITM2C NOP58 CD7 STAM SFT2D2 UBE2D3 PPP1CA RAB5B PIP LAG3 MPP1 RP2 HLA-A TNFAIP3 UBASH3B NOLC1 ISG15 LCP1 H2BC12 CAPZA1 TOLLIP TNIP2 SLC44A1 KRT6A SLC16A3 ARPC5 CASP14 HPCAL1 DSP NCSTN UBB TRAF1

Column: 10020_2026_1576_MOESM3_ESM.xlsx-Cleaned_list-Gene_Symbol
Genes (310): STMN2 ARF3 ANXA2 RAC2 RAB8A SUB1 CD28 ITM2C FLOT2 BROX GNAI3 NPM1 CAPZA1 GGT1 NCSTN PTPRC WDR1 SLC29A1 TBC1D10A ACTC1 RAB5C SERINC1 HSP90AB1 H1-3 STXBP2 EEF1A1 MCAM F11R ANXA6 B2M HSPA8 CD2 HLA-C SERPING1 ARRDC1 IST1 DKC1 CD6 RAP2C LDHB TRB HLA-A VPS37B MARCKSL1 IFITM3 FYN ACSL4 TFRC TUBB ITGB1 LCK SLC39A10 EEF2 ANXA11 BST2 STX4 CD83 FRK HBB CD99 CLIC4 PDCD10 KRT9 RAB8B TNIP1 RASAL3 EHD1 TRAF2 EIF5A SRGAP2 PAICS ARF6 ICAM3 ADAM10 RHOA CLDND1 CEMIP2 YWHAG ITGAL ARPC4 CD81 SDCBP ICOS PPP1CB ZRANB2 S100A9 ARPC1B APOC1 GNAS CD44 SFT2D2 CXCR4 APOH TRA2B SLAMF1 TUBA1B RALA ATP1A1 RAB10 HLA-DRA IL2RA PPIB SLC39A6 TNFRSF1B C16orf54 LAMP1 LRRC7 DCD TNFAIP8 CD63 RAB7A ARF5 SLC2A3 ACTG1 SLC16A3 ABI1 WASF2 SLC3A2 YWHAE JAK1 SPOCK2 EMP3 MOB1B TSG101 PTGFRN CFL1 EPB41 PLP2 APOD TSPAN14 TTYH3 SRSF6 GRB2 ATP2B1 SPN CORO1A DIP2B RPS25 LCP1 HSP90AA1 PFN1 KRT1 CD4 SLC38A5 LAT HP CD38 HLA-E CD3E EIF5B TGFB1 ZAP70 TRAF1 SLC39A14 SLC7A5 FAS APOA2 GPI PLSCR3 GDI2 UBE2N PRSS3 NHERF1 TRAT1 RFTN1 YWHAB CIB1 SRSF3 CD5 SRSF1 VAMP8 MARCKS CD48 RAB14 CD3D VIM LSR EMB ARHGDIB HPX ITM2A STXBP3 CYFIP2 CHMP1A PACSIN3 PTPRJ EHD4 SLC1A4 CD8A ANXA5 CYRIB CAPZB PTPRCAP NOP58 GNG5B HLA-DRB1 ITGA4 SLC44A1 CD53 HSPA5 MSN CD37 CD247 PPP1R16B GNA13 NACA RRAS2 CALM1 RDX MVB12A HLA-B SLC1A5 TNFAIP3 LRRC32 GOLGA7 CD9 RP2 SRSF2 FLOT1 AZGP1 PPIA HCLS1 SNAP23 CHMP2A YWHAQ NCKAP1L PLSCR1 IGSF3 BSG GNAI2 H2BC12 ACTR3 ANXA7 MIF CHMP4B CNP HSPA1B UBASH3A SIT1 ALDOA RHOG FERMT3 LDHA STOM EZR C18orf63 ICAM1 HSP90B1 GNAQ ADGRE5 ZDHHC5 STK10 SELPLG SLC2A1 ITGB2 PGK1 A1BG CLIC1 FABP5 MAP4K4 CD8B2 CAB39 CDC42 CD82 CD58 BRK1 RAB35 MFGE8 VPS28 PDCD6IP DHX29 YWHAZ APOC3 RAB6A SELL SLC38A1 LAPTM5 YWHAH PCBP1 ENO1 SLC44A2 TSPAN3 CD47 UBB FTH1 MINK1 CSNK1G3 CD40LG MYO1G SIRPG PDCD6 SSRP1 AFM GAPDH TTR TMA7B CEP55 PKM CTLA4 TAGLN2 PACSIN2 TPI1 GNG2 NRAS AHSG ABI3 DEK SLC16A7 RAP1A CLU

Column: 10020_2026_1576_MOESM3_ESM.xlsx-Cleaned_list-Ensembl_Gene_ID
Genes (291): CALM1 PDCD6IP APOA2 CAPZA1 ARF3 GNAS STXBP2 GGT1 TSPAN3 ANXA5 ARPC4 SLC39A14 SLAMF1 GNG5B EHD1 PFN1 SUB1 SLC29A1 TAGLN2 YWHAG LAPTM5 C18orf63 CYRIB CD3D STXBP3 PACSIN3 SLC1A4 SFT2D2 ADGRE5 ACSL4 RAP1A CHMP1A HSP90B1 CDC42 PDCD6 CD48 CD9 SELPLG ANXA6 EEF2 MSN VAMP8 EEF1A1 PDCD10 DIP2B APOC3 SRSF6 CD40LG PCBP1 SNAP23 PTPRJ VIM YWHAZ LAT IST1 PLP2 LSR HLA-A UBE2N A1BG EHD4 RHOA JAK1 TUBA1B ZAP70 UBB MYO1G RAB7A CIB1 CD2 TNFAIP3 PPIA TNIP1 STMN2 ITM2A TNFRSF1B GAPDH RAB8B NOP58 GOLGA7 LDHB IFITM3 IGSF3 MOB1B HSPA5 ARHGDIB AHSG BRK1 CD53 SRSF3 SERINC1 ICOS ANXA7 SIRPG TTR WASF2 SRSF2 WDR1 EZR CD8A MVB12A CD8B2 HSP90AA1 GDI2 H1-3 SPN PGK1 SLC7A5 BROX CSNK1G3 ITGA4 ATP1A1 DHX29 CTLA4 RAP2C LRRC32 SLC16A7 CD99 FABP5 STOM SLC16A3 TTYH3 SRGAP2 ABI3 CNP CLIC4 SRSF1 CEMIP2 CD28 ZDHHC5 SPOCK2 CHMP2A CD3E NRAS DKC1 GNAI2 CLDND1 TNFAIP8 FAS NCSTN SELL RDX YWHAQ CD83 S100A9 SLC44A1 LCK CD37 TRAT1 ITGB1 ACTG1 PKM SLC1A5 MFGE8 ARRDC1 CAPZB CD5 GPI RASAL3 PPP1R16B CD44 GNAQ ZRANB2 ANXA2 ARF6 NACA STX4 HP SSRP1 ARF5 C16orf54 TSPAN14 AZGP1 BST2 EIF5B PPP1CB RRAS2 ITGB2 HLA-B EMP3 APOD RFTN1 MINK1 RAC2 TRAF2 SLC39A6 RP2 RAB35 MARCKS HLA-DRB1 AFM ICAM1 KRT1 ALDOA SLC44A2 APOH TRA2B NHERF1 SLC3A2 EMB F11R LCP1 PRSS3 ADAM10 SIT1 TPI1 SDCBP FERMT3 MARCKSL1 RAB6A SLC38A1 SLC39A10 GNAI3 HLA-C ANXA11 CORO1A ITGAL BSG TRAF1 ENO1 ACTC1 ARPC1B PLSCR1 CEP55 CXCR4 PTGFRN GNG2 HSPA8 IL2RA FYN RAB10 CD247 YWHAB DEK GNA13 ATP2B1 CYFIP2 PPIB LAMP1 CD58 H2BC12 PACSIN2 CD4 RAB14 ICAM3 CAB39 CD81 VPS37B CD63 HBB ACTR3 SLC2A3 YWHAH UBASH3A DCD NCKAP1L CD38 GRB2 TBC1D10A MCAM CD47 FLOT2 CHMP4B MAP4K4 HCLS1 ABI1 FRK STK10 CD6 EPB41 SERPING1 HPX CLU RALA SLC38A5 CFL1 SLC2A1 TSG101 KRT9 PAICS PTPRCAP APOC1 RAB5C NPM1 RHOG HSP90AB1 CD82 TFRC ITM2C FTH1 RAB8A
